Paper: PMC3114015
Gene lists read by software from the paper's tables and supplementary files (Rummagene). Names were converted to human gene symbols, whatever the organism studied; row order is not kept.

Column: 1755-8166-4-12.nxml--Involved_Gene_s
Caption: complete concordance between array CGH, karyotype and FISH results. Among the postnatal cases with **3**  Summary of array CGH and cytogenetic analyses in 1007 postnatal casesaMultipleZIC1,4PAK2,DLG1WHSC1NSD1ELNNEBLLEMD3SNRPNPMP22TBX1STSCDY1NPHP1SRY
Genes (12): NSD1, SRY, NPHP1, NSD2, STS, TBX1, ELN, NEBL, LEMD3, CDY1, PMP22, SNRPN
